Paper: PMC11401297
Gene lists read by software from the paper's tables and supplementary files (Rummagene). Names were converted to human gene symbols, whatever the organism studied; row order is not kept.

Column: 12864_2024_10783_MOESM2_ESM.xlsx-Sheet1-Unnamed_2
Genes (204): AAK1, ABCA1, ABCA2, ABCB7, ABCF1, ABL1, ACACA, ACAT1, ACER2, ACLY, ACSL5, ACTA1, ACTG1, ACTN4, ADAMTSL2, ADH4, ADH5, ADM, ADRB2, ADSL, AHR, AKT1, AKT2, ALDOA, ANK1, ANKRD33B, ARF6, ARHGAP1, ARID3A, ARPIN-AP3S2, ARRDC4, ATM, ATXN7L3B, BBS4, BCL2, BIRC3, BIRC5, BMI1, BMPR1A, BTG2, BTN1A1, C19orf47, C6orf132, CALR, CASP4, CASTOR2, CCDC30, CCDC88C, CCL20, CD24, CD36, CD55, CD59, CD69, CEBPG, CENPA, CKAP4, CKS2, CLSTN1, CORO1A, CPS1, CPSF6, CS, CTSC, CTXN1, CX3CL1, CXCL6, CXCL8, CXCR2, DAPK1, DET1, DIRAS1, DLC1, DNAH9, DNAJB11, DNAJC12, DYNC2LI1, ERRFI1, F13A1, FAM227A, FAM229B, FASN, FBXO48, FGF7, FGL2, FMC1-LUC7L2, FOS, FOXC1, FSCN1, FZD5, GCN1, GHR, GOLGA6L10, GOLGA6L4, GPAM, GPR75-ASB3, GPX8, GSTO2, GTF2H2C, GTF2H5, H4C15, HIF1A, HMGB1, HMGB3, HSPA8, IGF1R, IGF2BP2, IL10, IL10RA, IL10RB, IL15RA, IL18, IL6, ITGAV, JAG1, KLF1, KLF10, LDLR, LPIN1, LPL, LRRC3C, LTF, LTV1, LYZ, MACF1, MAP3K11, MAP3K8, MARCKS, MEF2C, MIDN, MPZL2, MSTN, MXD1, NBPF10, NEMP2, NOB1, NOLC1, NR4A3, NUCLEOLIN, NXPE3, OGA, OLR1, OSR1, PALM2AKAP2, PARP1, PEG3, PGAM4, PGM2L1, PHC2, PLIN2, PLPP3, POLR1F, POTEM, PPIAL4G, PRKX, PRR23A, PRR5-ARHGAP8, PYGO2, RHOA, RHOB, RUNX2, SACK1G, SDCBP, SERF1B, SFTPA1, SLC2A3, SLC30A4, SLC35E2B, SLC46A3, SMIM15, SOCS3, SOD2, SPI1, SPIN3, SSH2, STAR, STAT3, TFPI2, THBS1, TJAP1, TMEM119, TMEM242, TNF, TNFAIP2, TNFAIP8, TP53INP1, TPD52L1, TRAF3IP3, UBE2Q1, UQCC6, VCAM1, VHLL, VMA12, VMP1, XIAP, ZBTB34, ZBTB38, ZBTB8B, ZFP36, ZNF587B, ZNF621, ZNF704, ZNF805, ZNF878
